Gene lists read by software from the paper's tables and supplementary files (Rummagene). Names were converted to human gene symbols, whatever the organism studied; row order is not kept.

Genes (9): MMP13 RPS9 SOCS3 FOXO6 UXT STAT2 BCL2 CD40 MMP11
Column: Table_1.DOCX-0-gene

Paper: PMC11148363
